Paper: PMC12583760
Source: Rummagene, which extracts columns of genes from supplementary tables. Genes are given as human symbols even where the study used another organism, and not in the table's order.

Column: 41598_2025_Article_23972.nxml-Table_2-Cls
Genes (9): C5, C12orf57, C2, C6, C3, SUPT20H, C4A, C7, C9
